Paper: PMC11975945
Gene lists read by software from the paper's tables and supplementary files (Rummagene). Names were converted to human gene symbols, whatever the organism studied; row order is not kept.

Column: fgene-16-1524433.nxml-TABLE_2-Gene_Symbol
Genes (19): GYG1, TMEM192, RD3L, MITD1, LPCAT3, ZNF880, DCPS, MYO10, PPARG, ABTB3, MAP3K8, RNASE1, SEMA6B, TIAM2, EDNRB, CD44, TDRD9, GTSF1, DLC1

Column: fgene-16-1524433.nxml-TABLE_4-Gene_Symbol
Genes (29): MERTK, TRPS1, SLCO2B1, NOS3, PILRB, NCEH1, WHRN, VSIG4, ARHGAP29, GFRA2, DLC1, GPNMB, SEMA6B, NDST3, SLC28A3, ANKRD34B, COLEC12, RD3L, LPL, SMTNL1, EDNRB, MYO10, TDRD9, CCL24, FCAR, ACVRL1, MS4A4E, MAFG, MT-ND6

Column: Table2.xlsx-S13-Supplemental_Table_13_Elevated_DEG_Overlap_in_Top_10_Canonical_Pathways_Related_to_IDILI_Severity
Genes (6): IRAK3, TNFSF13, IL10, TGFB1, MYD88, ACVR1B
